Paper: PMC12003181
Source: Rummagene, which extracts columns of genes from supplementary tables. Genes are given as human symbols even where the study used another organism, and not in the table's order.

Column: 43587_2024_799_MOESM1_ESM.pdf-6-Name
Genes (18): AKT1, AKT2, CTSA, DNAJB1, EEF1A1, ESR1, ESR2, GFAP, GPER1, HPRT1, HSP90AA1, HSP90AB1, HSPA8, NCOR1, NFATC1, NFE2L2, PHLPP1, RAB11A

Column: 43587_2024_799_MOESM18_ESM.xlsx-Ext_Fig_1-Extended_Data_Fig_1e_Neurons_Hippocampus; 43587_2024_799_MOESM20_ESM.xlsx-Ext_Fig_2-Extended_Data_Fig_2c_Cerebellar_Inhibitory_Neurons; 43587_2024_799_MOESM20_ESM.xlsx-Ext_Fig_2-Extended_Data_Fig_2c_Cerebellar_Excitatory_Neurons; 43587_2024_799_MOESM24_ESM.xlsx-Ext_Fig_4-Extended_Data_Fig_4c_Acinar_Cells; 43587_2024_799_MOESM24_ESM.xlsx-Ext_Fig_4-Extended_Data_Fig_4c_β-Cells; and 5 more
Genes (16): AKT1, AKT2, CTSA, DNAJB1, GFAP, HSP90AA1, HSP90AB1, HSPA8, LAMP2, NCOR1, NFATC1, NFE2L2, PHLPP1, RAB11A, RARA, RICTOR

Column: 43587_2024_799_MOESM22_ESM.xlsx-Ext_Fig_3-Extended_Data_Fig_3d_Hepatocytes; 43587_2024_799_MOESM22_ESM.xlsx-Ext_Fig_3-Extended_Data_Fig_3d_Kupffer_Cells
Genes (18): AKT1, AKT2, CTSA, DNAJB1, EEF1A1, GFAP, HSP90AA1, HSP90AB1, HSPA8, LAMP2, NCOR1, NFATC1, NFE2L2, PHLPP1, RAB11A, RAC1, RARA, RICTOR

Column: 43587_2024_799_MOESM22_ESM.xlsx-Ext_Fig_3-Extended_Data_Fig_3g_BATs; 43587_2024_799_MOESM22_ESM.xlsx-Ext_Fig_3-Extended_Data_Fig_3g_sWATs; 43587_2024_799_MOESM24_ESM.xlsx-Ext_Fig_4-Extended_Data_Fig_4e
Genes (17): AKT1, AKT2, CTSA, DNAJB1, EEF1A1, GFAP, HSP90AA1, HSP90AB1, HSPA8, NCOR1, NFATC1, NFE2L2, PHLPP1, RAB11A, RAC1, RARA, RICTOR

Column: 43587_2024_799_MOESM22_ESM.xlsx-Ext_Fig_3-Extended_Data_Fig_3g_vWATs
Genes (16): AKT1, AKT2, CTSA, DNAJB1, GFAP, HSP90AA1, HSP90AB1, HSPA8, NCOR1, NFATC1, NFE2L2, PHLPP1, RAB11A, RAC1, RARA, RICTOR

Column: 43587_2024_799_MOESM29_ESM.xlsx-Ext_Fig_7-Extended_Data_Fig_7a_Neurons_Hippocampus; 43587_2024_799_MOESM29_ESM.xlsx-Ext_Fig_7-Extended_Data_Fig_7a_Neurons_Cortex; 43587_2024_799_MOESM29_ESM.xlsx-Ext_Fig_7-Extended_Data_Fig_7a_Astrocytes_Hippocampus; 43587_2024_799_MOESM29_ESM.xlsx-Ext_Fig_7-Extended_Data_Fig_7a_Astrocytes_Cortex; 43587_2024_799_MOESM29_ESM.xlsx-Ext_Fig_7-Extended_Data_Fig_7a_Cerebellum_Neurons_Inhibitory; and 8 more
Genes (54): ASAH1, ATP6AP1, ATP6V0A1, ATP6V0B, ATP6V0C, ATP6V0D1, ATP6V0D2, ATP6V0E1, ATP6V1A, ATP6V1B2, ATP6V1C1, ATP6V1D, ATP6V1E1, ATP6V1G1, ATP6V1H, BLOC1S1, BLOC1S3, CD63, CLCN7, CLN3, CTNS, CTSA, CTSB, CTSD, CTSF, GAA, GALNS, GBA1, GLA, GLB1, GLMP, GNPTG, GNS, GUSB, HEXA, HEXB, HPS1, HPS3, HPS5, IFI30, IGF2R, LAMP1, MCOLN1, NAGLU, NAGPA, NEU1, PLBD2, PPT1, PSAP, SCPEP1, SGSH, SLC36A1, SUMF1, TPP1

Column: 43587_2024_799_MOESM29_ESM.xlsx-Ext_Fig_7-Extended_Data_Fig_7b_Hepatocytes; 43587_2024_799_MOESM29_ESM.xlsx-Ext_Fig_7-Extended_Data_Fig_7b_Kupffer_Cells
Genes (53): ASAH1, ATP6AP1, ATP6V0A1, ATP6V0B, ATP6V0C, ATP6V0D1, ATP6V0D2, ATP6V0E1, ATP6V1A, ATP6V1B2, ATP6V1C1, ATP6V1D, ATP6V1E1, ATP6V1G1, ATP6V1H, BLOC1S1, BLOC1S3, CD63, CLCN7, CLN3, CTNS, CTSA, CTSB, CTSD, CTSF, GAA, GALNS, GBA1, GLA, GLB1, GNPTG, GNS, GUSB, HEXA, HEXB, HPS1, HPS3, HPS5, IFI30, IGF2R, LAMP1, MCOLN1, NAGLU, NAGPA, NEU1, PLBD2, PPT1, PSAP, SCPEP1, SGSH, SLC36A1, SUMF1, TPP1

Column: 43587_2024_799_MOESM30_ESM.xlsx-Ext_Fig_8-Extended_Data_Fig_8a_Neurons_Hippocampus; 43587_2024_799_MOESM30_ESM.xlsx-Ext_Fig_8-Extended_Data_Fig_8a_Neurons_Cortex; 43587_2024_799_MOESM30_ESM.xlsx-Ext_Fig_8-Extended_Data_Fig_8a_Astrocytes_Hippocampus; 43587_2024_799_MOESM30_ESM.xlsx-Ext_Fig_8-Extended_Data_Fig_8a_Astrocytes_Cortex; 43587_2024_799_MOESM30_ESM.xlsx-Ext_Fig_8-Extended_Data_Fig_8a_Cerebellum_Neurons_Inhibitory; and 8 more
Genes (75): AKT1, AMBRA1, ATG10, ATG12, ATG16L1, ATG16L2, ATG3, ATG4A, ATG4B, ATG4C, ATG4D, ATG5, ATG7, ATG9A, BAD, BAK1, BAX, BCL2, BCL2L1, BECN1, BID, BNIP3, BNIP3L, CASP3, CASP8, CDKN1B, CDKN2A, CXCR4, DAPK1, DRAM1, EIF2AK3, EIF4G1, FADD, FAS, GABARAP, GABARAPL1, GABARAPL2, HDAC1, HGS, HIF1A, IGF1, MAP1LC3A, MAP1LC3B2, MAPK14, MAPK8, NBR1, NFKB1, NRBF2, PIK3C3, PIK3CG, PIK3R4, PRKAA1, PTEN, RAB24, RAB7A, RB1, RGS10, RPS6KB1, RRAGC, SNCA, SQSTM1, STK40, TGFB1, TGM2, TMEM74, TP53, ULK1, ULK2, UVRAG, VPS18, VPS26A, VPS33A, VPS35, VPS8, WDR45B

Column: 43587_2024_799_MOESM30_ESM.xlsx-Ext_Fig_8-Extended_Data_Fig_8b_Hepatocytes; 43587_2024_799_MOESM30_ESM.xlsx-Ext_Fig_8-Extended_Data_Fig_8b_Kupffer_Cells
Genes (79): AKT1, AMBRA1, ATG10, ATG12, ATG16L1, ATG16L2, ATG3, ATG4A, ATG4B, ATG4C, ATG4D, ATG5, ATG7, ATG9A, ATG9B, BAD, BAK1, BAX, BCL2, BCL2L1, BECN1, BID, BNIP3, BNIP3L, CASP3, CASP8, CDKN1B, CDKN2A, CXCR4, DAPK1, DRAM1, EIF2AK3, EIF4G1, FADD, FAS, GABARAP, GABARAPL1, GABARAPL2, HDAC1, HIF1A, HTT, IGF1, MAP1LC3A, MAP1LC3B2, MAPK14, MAPK8, NBR1, NFKB1, NRBF2, PIK3C3, PIK3CG, PIK3R4, PRKAA1, PRKAA2, PRKAG2, PTEN, RAB24, RAB7A, RB1, RGS10, RPS6KB1, RRAGC, SNCA, SQSTM1, STK40, TGFB1, TGM2, TMEM74, TP53, ULK1, ULK2, UVRAG, VPS11, VPS18, VPS26A, VPS33A, VPS35, VPS8, WDR45B
